Paper: PMC6197826
Source: Rummagene, which extracts columns of genes from supplementary tables. Genes are given as human symbols even where the study used another organism, and not in the table's order.

Column: cmar-10-4641.nxml--Cancer_type
Caption: the original information reported in the literature. We based all the diagnoses on pathology. **Table 1**  Characteristics of the included studies in this meta-analysisCCGACGCPCESCCHCNSCLCORCBLC
Genes (5): CXCL13, GC, GLS, PC, TCN1
